Paper: PMC13487389
Gene lists read by software from the paper's tables and supplementary files (Rummagene). Names were converted to human gene symbols, whatever the organism studied; row order is not kept.

Column: mmc2.xlsx-ALL_qtl-Unnamed_11
Genes (142): TNNC1, CCL26, DCPS, AKR1D1, TH, AGPAT2, CBFA2T2, STRN, RPL29, TBPL1, SETD5, GPR50, CERK, KCTD10, BDNF, ALG13, BAZ1B, STT3A, MTA1, EIF2AK2, STX1A, TMEM121, KLHL29, BUD23, SLC2A12, SLC37A3, SPAST, CA5A, SLC4A10, CASK, MVK, RASD2, TIRAP, WDR91, CDC26, LGR4, KCNAB1, MME, MECOM, KIF18A, OLFM1, TCF21, HMOX1, KCTD12, JPH3, NPSR1, GPATCH11, HUS1, TANK, MB, EGFL7, EI24, GLTP, TBC1D22A, RBM48, SLC33A1, ALKBH2, AHCTF1, KCNIP1, ALDH4A1, RGS3, VPS37D, SLC31A1, EMC1, UNG, MLXIPL, FOXN4, TNS3, KCNQ1, GATAD1, KLHDC4, CD81, CNOT4, MEMO1, TBX20, MACROH2A1, PMP22, GRIP2, CRIP2, PLXNB3, MCM5, PSMD14, MYNN, SIRAL1, UBE3B, TRPV4, GPR139, CYRIB, GPR34, LIN7C, DPY19L1, DCX, ATAD2B, TCHP, PDGFD, BANF1, RSPH3, TEKT3, CRIP1, MKS1, TSSC4, SLC30A6, ZCCHC14, NANP, OPCML, DPY30, CHEK1, POLE3, EYA4, PHACTR2, NAV2, SRPRA, ASAP1, GMPS, POLA2, PAX7, VMA21, MAP1LC3B, MBNL2, FOXP1, NFX1, ASCL2, TVP23B, C20orf173, FAM133B, TOM1, CST3, RGS17, AUTS2, CHIC1, MISO1, RBFOX2, SLC7A5, DDX3X, GSG1L, CDK6, TOX2, CDC42BPA, CDX4, MTPN, ALAD, CAPN1
